Source: Rummagene, which extracts columns of genes from supplementary tables. Genes are given as human symbols even where the study used another organism, and not in the table's order.

Genes (51): AKT1, APC, BCL2, BRAF, BRCA1, CCN1, CCNE1, CD44, CDH1, CDK6, CDKN1B, CDKN2A, CTNNB1, DNMT1, EGFR, ELAPOR1, ERBB2, ESR1, ESR2, EZH2, FGFR2, GDF15, IGF2, IGFBP3, KRAS, MDM2, MET, MMP1, MMP12, MMP14, MMP2, MMP9, MSH2, MYC, NDRG1, PGR, PTEN, PTGS2, PTTG1, RUNX3, SDC1, SERPINB5, SKP2, SPARC, SPP1, TERT, TGFB1, TIMP1, TIMP3, TNF, WT1
Column: peerj-07-6872-s007.xlsx-Sheet1-Gene_A
Caption: other genes like CDKN2A, CDKN1B, CYR61, ESR1, EZH2, FGFR2, IGF2, KIAA1324, MDM2, MET, MMP1 (**Table S5**)  Mutual occurrence of 52 common genes.Summary statistics on mutual exclusivity and co-occurrence of genomic alterations in each pair of query genes. The P values are determined by a Fisher’s exact test with the null hypothesis that the frequency of occurrence of a pair of alterations in two genes is proportional to their uncorrelated occurrence in each gene  Click here for additional data file

Genes (48): BCL2, CCN1, CCNE1, CD44, CDH1, CDK6, CDKN1B, CDKN2A, CTNNB1, DNMT1, EGFR, ELAPOR1, ERBB2, ESR1, ESR2, EZH2, FGFR2, GDF15, IGF2, IGFBP3, KRAS, MDM2, MET, MMP1, MMP12, MMP14, MMP2, MMP9, MSH2, MYC, NDRG1, PGR, PTEN, PTGS2, PTTG1, RASSF1, RUNX3, SDC1, SERPINB5, SKP2, SPARC, SPP1, TERT, TGFB1, TIMP1, TIMP3, TNF, WT1
Column: peerj-07-6872-s007.xlsx-Sheet1-Gene_B

Genes (20): ACAN, ADAM17, ARAF, CCND1, CDKN1A, CDKN1C, COL1A2, CTNNA1, DAXX, FGF10, HSD17B3, MMP3, MSANTD3-TMEFF1, MSH6, PTTG2, RUNX1, TIMP2, TIMP4, TNFRSF1A, VCAN
Column: peerj-07-6872-s010.xlsx-Sheet1-Gene
Caption: in ovarian cancer and three genes (TNFRSF1A, TIMP4, COL1A2) are exclusive to breast cancer (**Table S8**)  Official names and functions of 20 novel genes  Click here for additional data file

Genes (26): BAK1, BAX, BCL2A1, BCL2L1, BCL2L10, BCL2L13, BCL2L2, BOK, EGFR, ERBB2, ERBB3, ERBB4, ESR1, MCL1, MMP10, MMP14, MMP15, MMP16, MMP2, MMP20, MMP21, MMP24, MMP25, MMP27, MMP3, PGR
Column: peerj-07-6872-s012.xlsx-Sheet1-Gene
Caption: focusing on genes with the highest number of interactions, we found 26 linker genes (**Table S10**)  Network analysis showing the number of connections of nine ovulation cycle genes to indicate the maximum and minimum number of connections  Click here for additional data file

Genes (52): AKT1, APC, BCL2, BRAF, BRCA1, CCN1, CCNE1, CD44, CDH1, CDK6, CDKN1B, CDKN2A, CTNNB1, DNMT1, EGFR, ELAPOR1, ERBB2, ESR1, ESR2, EZH2, FGFR2, GDF15, IGF2, IGFBP3, KRAS, MDM2, MET, MMP1, MMP12, MMP14, MMP2, MMP9, MSH2, MYC, NDRG1, PGR, PTEN, PTGS2, PTTG1, RASSF1, RUNX3, SDC1, SERPINB5, SKP2, SPARC, SPP1, TERT, TGFB1, TIMP1, TIMP3, TNF, WT1
Column: peerj-07-6872-s005.xlsx-Sheet1-Gene_Symbol; peerj-07-6872-s004.xlsx-Sheet1-Gene_symbol
Caption: a significant level of missense mutation was observed in KRAS (2.5%) and AKT1 (1.52%) (**Table S3**)  The mutational frequency of 52 common genes.The online tool cBioportal was used to analyse the alteration frequency of 52 common genes using TCGA databases for breast, cervical, endometrial and ovarian cancers. The results were downloaded from the cBiportal tool after running the job. Finally, we sorted the downloaded data according to the genes alteration rate (%)  Click here for additional data file

Genes (8): AKT1, CCNE1, CDH1, CDKN1B, CTNNB1, ERBB2, MYC, PTEN
Column: peerj-07-6872-s006.xlsx-Sheet1-Gene_A
Caption: pairs were significant (P < 0.05) and seven pairs highly significant (P < 0.001) (**Table S4**)  Mutual exclusive alterations of 23 significant genes.Gene sets that are involved in top mutually exclusive patterns identified for the TCGA data  Click here for additional data file

Genes (15): CDH1, CTNNB1, EGFR, ERBB2, GDF15, KRAS, MYC, NDRG1, PTEN, PTGS2, SKP2, TERT, TGFB1, TNF, WT1
Column: peerj-07-6872-s006.xlsx-Sheet1-Gene_B

Genes (72): ACAN, ADAM17, AKT1, APC, ARAF, BCL2, BRAF, BRCA1, CCN1, CCND1, CCNE1, CD44, CDH1, CDK6, CDKN1A, CDKN1B, CDKN1C, CDKN2A, COL1A2, CTNNA1, CTNNB1, DAXX, DNMT1, EGFR, ELAPOR1, ERBB2, ESR1, ESR2, EZH2, FGF10, FGFR2, GDF15, HSD17B3, IGF2, IGFBP3, KRAS, MDM2, MET, MMP1, MMP12, MMP14, MMP2, MMP3, MMP9, MSANTD3-TMEFF1, MSH2, MSH6, MYC, NDRG1, PGR, PTEN, PTGS2, PTTG1, PTTG2, RASSF1, RUNX1, RUNX3, SDC1, SERPINB5, SKP2, SPARC, SPP1, TERT, TGFB1, TIMP1, TIMP2, TIMP3, TIMP4, TNF, TNFRSF1A, VCAN, WT1
Column: peerj-07-6872-s009.xlsx-Sheet1-Symbol
Caption: Network analysis showed that 12 genes (**Table S7**)  Network analysis of 52 common genes.The results of network analysis presented the pathways for each gene  Click here for additional data file

Genes (427): ABCB1, ACE, ACKR3, ADAM12, ADAM19, ADAMTS1, ADH1A, ADIPOQ, ADIPOR2, ADRB3, AKT1, APBA2, APC, APOE, AR, ARTN, ATAD2, ATF6, ATM, ATR, AURKB, BAX, BCL2, BDKRB1, BDKRB2, BID, BIRC2, BMI1, BRAF, BRCA1, BRCA2, BUB1, C19orf33, CACNA2D3, CASP3, CASP7, CASP8, CAVIN3, CBR1, CCL2, CCL20, CCN1, CCNA2, CCND1, CCND3, CCNE1, CCNG1, CCR1, CCR2, CD24, CD44, CD82, CDC25B, CDH1, CDH13, CDK6, CDK8, CDKN1A, CDKN1B, CDKN2A, CDX2, CEACAM1, CEACAM5, CFLAR, CGRRF1, CHEK2, CIP2A, CLDN3, CLDN4, COL17A1, COMT, CRHR1, CRHR2, CRIPTO, CRP, CSNK2B, CTNNB1, CTNNBIP1, CTSV, CXCL10, CXCL11, CXCL12, CXCL8, CXCR4, CYP11A1, CYP17A1, CYP19A1, CYP1A1, CYP1A2, CYP1B1, CYP3A4, DDR1, DHRS2, DICER1, DKK1, DKK3, DLD, DNMT1, DROSHA, DUSP6, EBAG9, EGFR, EIF2AK2, EIF4EBP1, ELAPOR1, EMX2, ENOSF1, EP300, EPAS1, EPCAM, EPHA2, EPO, EPOR, ERBB2, ERCC1, ERCC2, ERCC4, ERCC5, ESR1, ESR2, ESRRA, ESRRG, ETV5, EZH2, FAS, FASN, FBXW7, FGF2, FGFR2, FHIT, FOLH1, FOS, FOXA1, FOXC1, FOXO1, FTO, GALR1, GATA4, GCNT1, GDF15, GGT1, GH1, GHRL, GJB2, GLI1, GLI2, GLI3, GLO1, GPER1, GSTM1, GSTP1, GSTT1, HAS1, HAS2, HAS3, HCRTR2, HDAC1, HDAC2, HDAC4, HGF, HHEX, HIF1A, HINT2, HMMR, HNF1A, HNF1B, HOPX, HOXA10, HOXB13, HPSE, HSD17B1, HSPA5, HSPE1, HTRA1, HTRA3, IGF1, IGF1R, IGF2, IGF2BP3, IGFBP1, IGFBP3, IGFBP7, IL11, IL11RA, IL1A, IL6, INHA, INHBC, INHBE, IPO13, IRS1, IRS2, JAK1, KCNN4, KDM4A, KDR, KEAP1, KISS1R, KLF9, KLK4, KRAS, KRT5, KRT7, KSR1, L1CAM, LAMC2, LAPTM4B, LCN2, LEP, LEPR, LGALS3, LHCGR, LIMS1, LINGO2, LLGL1, LRP1, LTA, MAP2K4, MAP3K8, MAPK1, MAPK3, MAPK8, MC4R, MDK, MDM2, MET, MGMT, MKI67, MLH1, MLH3, MMP1, MMP12, MMP14, MMP2, MMP3, MMP7, MMP9, MSH2, MSH6, MSI1, MST1, MT-CO1, MT-ND1, MT-ND3, MT1E, MTA1, MTA3, MTDH, MTHFR, MTOR, MUC1, MUC16, MUC5B, MUC8, MUTYH, MYC, NANOG, NAPSA, NCOA3, NCOR1, NDRG1, NFE2L2, NFKB1, NKX2-1, NME1, NOD1, NOD2, NOTCH1, NR1I2, NR4A2, NR5A1, NR5A2, NTRK2, NUP88, OGG1, OGT, OVGP1, P2RX7, PAEP, PAK3, PAK4, PARK7, PAWR, PDGFD, PELP1, PEPD, PGR, PIK3C2A, PIK3CA, PIK3R1, PLAUR, PLD1, PMS2, POLD1, POLE, POT1, PPARG, PPARGC1A, PPIA, PPP2R1A, PRKCA, PRKCD, PROM1, PTEN, PTGDR, PTGFR, PTGS2, PTK2, PTP4A3, PTPRG, PTTG1, RAD51, RASSF1, RB1, RCAN1, RCAN2, RCAN3, RDH16, RET, RINT1, RNASET2, RNF43, RPL22, RPS6KA2, RPS6KA6, RUNX1, RUNX3, S100A4, S100A8, SCGB2A1, SCGB2A2, SCRIB, SCUBE2, SDC1, SERPINB2, SERPINB5, SERPINE1, SFPQ, SHBG, SHH, SKP2, SLC22A16, SLC22A17, SLC29A2, SLC2A1, SLC2A3, SMAD7, SMARCE1, SNCG, SOX4, SOX7, SPA17, SPAG9, SPARC, SPINT1, SPINT2, SPOP, SPP1, SPRY2, SRD5A2, SREBF1, STAR, STAT3, STK11, STMN1, STOML2, STS, SUFU, SULT1A1, SULT1E1, TAFA5, TARP, TCF7L2, TERF1, TERF2, TERT, TES, TET2, TFF3, TGFB1, TGFBR3, TIMP1, TIMP2, TIMP3, TLR2, TLR3, TLR4, TLR9, TMEM140, TNF, TNFAIP8, TNFRSF12A, TNFSF10, TNFSF12, TNKS2, TP53, TP63, TP73, TRA2B, TSC2, TSNAX, TWIST1, TYMP, TYMS, UBE2C, UCP2, UGT1A1, UGT2B17, UGT2B7, VCAN, VEGFA, VEGFC, VHL, VIM, WFDC2, WNT10B, WNT7A, WT1, WWOX, XPA, XPC, XRCC1, XRCC3, YTHDC1, YY1, ZEB1, ZMYM4
Column: peerj-07-6872-s003.xlsx-Sheet1-Endometrial_cancer
Caption: using an online analysis tool (http://bioinformatics.psb.ugent.be/webtools/Venn/) to identify the overlapping of cancer implicated genes (**Table S1**)  The gene list of endometrial, ovarian, breast and cervical cancers extracted from four literature-based databases  Click here for additional data file

Genes (1883): AADAC, AAR2, ABCB1, ABCB11, ABCB4, ABCC1, ABCC2, ABCF2, ABCG2, ABI1, ABL1, ACACA, ACHE, ACKR3, ACLY, ACOT13, ACP3, ACR, ACRBP, ACTBL2, ACTN4, ACTR5, ACVR1, ACVR1B, ACVR1C, ACVR2A, ACVR2B, ADA, ADA2, ADAM17, ADAM19, ADAM8, ADH4, ADIPOQ, ADIPOR1, ADM, ADORA2A, ADRM1, AFDN, AFM, AFP, AGER, AGO1, AGO2, AGPAT2, AGR2, AGR3, AGT, AGTR1, AHCYL1, AIF1, AIFM2, AIMP2, AKAP13, AKR1C3, AKT1, AKT2, AKT3, AKTIP, ALCAM, ALDH1A1, ALDH1A3, ALDH3B1, ALDH5A1, ALDOC, ALG8, ALK, ALOX12B, ALOX15, ALOX15B, ALOX5, ALOXE3, AMH, AMHR2, AMPH, AMT, ANGPT2, ANGPTL1, ANGPTL2, ANKLE1, ANKRD1, ANKRD11, ANKRD46, ANPEP, ANXA11, ANXA3, ANXA4, ANXA6, APC, APEX1, APH1B, APMAP, APOA1, APOA4, APOBEC3B, APOBEC3G, APOE, APOL6, APPL1, AQP5, AQP9, AR, AREG, ARHGAP23, ARHGDIB, ARID1A, ARID2, ARID3B, ARID4B, ARL11, ARL6IP5, ARMCX1, ARMCX2, ARMCX3, ARSL, ASAH1, ASAP1, ASCC2, ASNS, ASPM, ASS1, ATAD2, ATF1, ATF3, ATF5, ATG4A, ATG9A, ATM, ATP1A3, ATP1B2, ATP5F1B, ATP7A, ATP7B, ATR, AURKA, AURKB, AXIN2, AXL, B2M, B4GALT5, BABAM1, BACH1, BACH2, BAD, BAG1, BAG3, BAGE, BAK1, BANK1, BAP1, BARD1, BARX2, BAX, BCAR1, BCCIP, BCHE, BCL10, BCL2, BCL2L1, BCL2L11, BCL7C, BCR, BECN1, BIRC2, BIRC3, BIRC5, BIRC6, BIRC7, BLCAP, BLNK, BMI1, BMP1, BMP2, BMP4, BMPR2, BNC2, BPNT1, BRAF, BRCA1, BRCA2, BRD7, BRIP1, BRMS1, BSCL2, BSG, BST1, BST2, BTG3, BTN2A2, BTN3A1, BUB1, BUB1B, C17orf78, C19orf33, C1QBP, C1S, C3, CA9, CABLES1, CABP7, CALB1, CALCA, CAMK2D, CAMK2G, CAMK2N1, CAMK4, CAMP, CAPG, CAPN1, CAPN2, CARD10, CASC3, CASP1, CASP10, CASP3, CASP4, CASP5, CASP8, CATSPERZ, CAV1, CAVIN3, CBFB, CBR3, CBS, CBX7, CCBE1, CCDC170, CCDC91, CCL11, CCL13, CCL18, CCL2, CCL21, CCL25, CCL5, CCL7, CCN1, CCN2, CCN4, CCNA1, CCNA2, CCNB1, CCNB2, CCND1, CCND2, CCND3, CCNE1, CCNE2, CCNF, CCNG1, CCNG2, CCR7, CCR9, CD163, CD164, CD200, CD24, CD247, CD27, CD276, CD34, CD40, CD44, CD46, CD47, CD59, CD63, CD70, CD80, CD82, CD86, CD9, CD99, CDC20, CDC25A, CDC25B, CDC25C, CDC42, CDC50B, CDH1, CDH13, CDH16, CDH17, CDH6, CDK12, CDK2, CDK4, CDK6, CDK7, CDKN1A, CDKN1B, CDKN1C, CDKN2A, CDKN2B, CDKN2C, CDKN2D, CDKN3, CDO1, CDR2, CDX2, CEACAM6, CEMP1, CENPA, CES2, CFI, CFL1, CFLAR, CFTR, CGB5, CHAC1, CHD1L, CHD5, CHEK1, CHEK2, CHFR, CHI3L1, CHI3L2, CHL1, CHMP2A, CHMP4C, CHP2, CHRD, CIAPIN1, CIITA, CIP2A, CLASP1, CLDN1, CLDN10, CLDN3, CLDN4, CLDN5, CLDN7, CLEC11A, CLIC1, CLIC4, CLIP1, CLIP3, CLK2, CLTCL1, CLU, CMBL, CMTM5, CNTLN, CNTN4, COL11A1, COL12A1, COL14A1, COL18A1, COL1A1, COMMD4, COMT, COPS5, CPB2, CPNE8, CPXM2, CRABP1, CRAT, CREB1, CREB3, CREBBP, CRH, CRHR1, CRIP1, CRISPLD1, CRK, CRKL, CRLF3, CRP, CRYAB, CSAG2, CSE1L, CSF1, CSF1R, CSF2, CSF3, CSF3R, CSK, CSMD1, CSMD3, CSNK1E, CSRP1, CSTB, CTAG1B, CTAG2, CTBP2, CTCFL, CTNNA1, CTNNB1, CTNNBL1, CTSB, CTSD, CTSK, CTSL, CTSO, CTSS, CTTN, CUL1, CUL3, CUL4B, CUTA, CUZD1, CWC25, CXADR, CXCL1, CXCL12, CXCL13, CXCL14, CXCL16, CXCL2, CXCL3, CXCL6, CXCL8, CXCL9, CXCR2, CXCR4, CXCR6, CYBRD1, CYC1, CYGB, CYP17A1, CYP19A1, CYP1A1, CYP1A2, CYP1B1, CYP27B1, CYP2A6, CYP2C8, CYP2C9, CYP2E1, CYP3A4, CYP3A5, CYP3A7, CYP4B1, CYSLTR1, CYYR1, DAB2, DACH1, DAP, DAPK1, DAW1, DAXX, DBF4B, DCC, DCN, DCP2, DDB2, DDO, DDR1, DDR2, DDX4, DDX52, DEK, DEPTOR, DESI2, DGLUCY, DHFR, DHRS13, DHX34, DHX35, DIABLO, DIAPH3, DICER1, DIRAS3, DKK1, DKK2, DKK3, DLC1, DLEC1, DLG5, DLGAP4, DLL1, DLX4, DLX5, DMAC2, DMC1, DMPK, DMWD, DNAI7, DNAJB13, DNAJC1, DNAJC15, DNAJC4, DNALI1, DNASE1, DNMT1, DNMT3A, DNMT3B, DNMT3L, DOCK1, DOCK4, DOK1, DPEP1, DPH1, DPP4, DPP8, DPP9, DPYD, DRC2, DRD2, DROSHA, DUSP1, DUSP14, DUSP3, DUSP5, DUSP6, DYNLT5, DYRK1B, E2F1, E2F2, E2F3, E2F4, E2F5, E2F6, EBAG9, ECHDC1, EDN1, EDNRA, EDNRB, EEF1A1, EEF1A2, EFEMP1, EFNA1, EFNB2, EFS, EGF, EGFR, EGR1, EGR2, EHF, EIF2AK2, EIF4E, EIF4EBP1, EIF4EBP2, EIF5A, EIF5A2, EIF6, ELAPOR1, ELAVL1, ELMO1, ELMO2, EML2, EMP2, EMSY, ENG, ENPP2, ENTPD1, EP300, EPAS1, EPB41L3, EPCAM, EPHA1, EPHA2, EPHA5, EPHB1, EPHB2, EPHB4, EPHX1, EPO, EPOR, EPS8, ERAL1, ERAP1, ERBB2, ERBB3, ERBB4, ERCC1, ERCC2, ERCC3, ERCC4, ERCC5, ERCC6, ESR1, ESR2, ESRRA, ETFRF1, ETS1, ETV4, ETV5, EXO1, EYA2, EYA4, EZH2, EZR, F13A1, F2, F3, F5, FABP12, FABP4, FABP5, FADS2, FAH, FAM222B, FAM8A1, FANCA, FANCC, FANCD2, FANCE, FANCF, FANCG, FAP, FAS, FASLG, FASN, FAT3, FAU, FBLN1, FBLN2, FBLN5, FBXL18, FBXO32, FBXO5, FBXW7, FCGRT, FCN2, FCN3, FDCSP, FGF1, FGF18, FGF2, FGF4, FGF8, FGF9, FGFR1, FGFR2, FGFR3, FGFR4, FGFRL1, FGR, FH, FHL2, FILIP1L, FJX1, FKBP10, FLOT1, FLOT2, FLT1, FLT3LG, FLT4, FN1, FOLR1, FOS, FOXJ1, FOXL1, FOXL2, FOXM1, FOXO1, FOXO3, FOXP3, FOXQ1, FRAT1, FRG2C, FSCN1, FSHB, FSHR, FST, FSTL1, FUCA1, FURIN, FUT1, FUT3, FXYD1, FXYD3, FXYD5, FXYD7, FZD1, GAB2, GABARAPL1, GABRA6, GAD1, GADD45A, GADD45B, GADD45G, GAGE1, GALNT1, GALNT6, GALT, GAPDH, GAPT, GAS1, GAS2L2, GAS6, GATA3, GATA4, GATA6, GBGT1, GCLC, GCNT3, GDF15, GDF2, GDI1, GEMIN7, GEMIN8, GET3, GGNBP2, GGT1, GHR, GHRL, GHSR, GIMAP2, GIPC1, GIPC2, GJA1, GJB1, GJB2, GLI1, GMEB2, GMPR, GNA12, GNB4, GNRH1, GNRH2, GNRHR, GOLPH3, GPBP1, GPC1, GPC3, GPER1, GPLD1, GPR179, GPR4, GPR55, GPR68, GPX3, GPX4, GRB7, GREB1, GRIA2, GRN, GRPR, GRWD1, GSC, GSDMC, GSK3A, GSK3B, GSTA1, GSTM1, GSTM2, GSTM3, GSTO2, GSTP1, GSTT1, GSTZ1, GTF2A1, GTF2F2, GYPC, GZMA, GZMB, H1-0, H1-5, H2AC17, H2AC4, H2BC15, H2BC17, H3C6, H4C8, HAAO, HAS2, HAVCR2, HBB, HBEGF, HDAC1, HDAC2, HDAC3, HDAC9, HELLS, HES1, HGF, HHLA2, HIF1A, HIF3A, HIGD1B, HIPK2, HIRIP3, HLA-A, HLA-B, HLA-C, HLA-DMA, HLA-DMB, HLA-DOA, HLA-DOB, HLA-DQA1, HLA-DQB1, HLA-DRA, HLA-DRB1, HLA-G, HLCS, HMGA1, HMGA2, HMGB1, HMOX1, HNF1B, HNF4A, HORMAD1, HOXA10, HOXA9, HOXB1, HOXB13, HOXB2, HOXB3, HOXB5, HOXB8, HOXD1, HOXD10, HOXD3, HP, HPN, HPSE, HRAS, HS6ST1, HS6ST2, HSD11B2, HSD17B1, HSD17B12, HSD17B4, HSD17B7, HSD3B1, HSD3B2, HSP90AB1, HSPA1A, HSPA1L, HSPA2, HSPA5, HSPB1, HSPB2, HSPB6, HSPBAP1, HSPD1, HSPE1, HTATIP2, HTRA1, HTRA2, HTRA3, HUS1, HYAL1, HYAL2, ICAM1, ICOS, ID1, ID2, ID4, IFI16, IFI27, IFI35, IFI6, IFIT1, IFITM1, IFITM2, IFNG, IFT38, IGF1, IGF1R, IGF2, IGF2BP1, IGF2BP2, IGF2BP3, IGF2R, IGFBP1, IGFBP2, IGFBP3, IGFBP4, IGFBP5, IGFBP6, IKBKB, IKBKE, IL10, IL13, IL13RA2, IL15, IL16, IL18, IL18BP, IL18R1, IL1A, IL1B, IL1R1, IL1R2, IL1RN, IL2, IL20RA, IL23R, IL27, IL4, IL6, IL6R, IL6ST, IL7, ILF3, ILK, IMPA1, ING4, INHA, INHBA, INHBB, INHBC, INPP4B, INS, INSR, IP6K2, IQGAP1, IQGAP2, IRAG2, IRAK1, IRF2BP1, IRF7, IRS1, IRS2, ISG15, IST1, ITGA6, ITGAE, ITGAV, ITGB1, ITGB3, ITGB4, ITPKC, JAG1, JAG2, JAK2, JAK3, JAM3, JUN, JUND, KAT2B, KCNG1, KCNH1, KCNK10, KCNK2, KCNK9, KCNMA1, KCTD1, KCTD14, KCTD21, KDR, KEAP1, KIF11, KIF14, KIFC1, KIR2DL2, KISS1, KISS1R, KIT, KITLG, KLF10, KLF2, KLF5, KLF6, KLF8, KLK1, KLK10, KLK11, KLK13, KLK14, KLK15, KLK3, KLK4, KLK5, KLK6, KLK7, KLK8, KLK9, KMT2B, KPNA2, KPNA3, KRAS, KRT10, KRT13, KRT17, KRT19, KRT4, L1CAM, LAMA2, LAMC1, LAMP1, LAMTOR5, LAPTM4B, LASP1, LATS1, LATS2, LCN12, LCN2, LDHD, LEF1, LEP, LGALS1, LGALS3, LGALS3BP, LGALS7, LGI4, LGMN, LGR5, LHCGR, LIF, LIG1, LIG3, LIG4, LIMK1, LIMS3, LIN28A, LIN28B, LMX1B, LONRF2, LOX, LOXL1, LPAR2, LPAR3, LPAR6, LRATD2, LRG1, LRP1, LRP1B, LRRC31, LRRC34, LSP1, LTB4R, LTBP1, LTC4S, LTF, LUZP2, LUZP4, LY75, LYPLAL1, LZTS1, MACC1, MAD1L1, MAD2L1, MAD2L2, MAGEA1, MAGEA4, MAGEC1, MAL, MAL2, MAML1, MAML2, MAML3, MAP2K1, MAP2K2, MAP2K3, MAP2K4, MAP2K7, MAP3K1, MAP3K11, MAP3K14, MAP3K2, MAP3K3, MAP3K4, MAP3K5, MAP3K8, MAP7D1, MAPK1, MAPK10, MAPK14, MAPK15, MAPK3, MAPK7, MAPK8, MAPT, MARK4, MASP2, MAST4, MATN2, MBL2, MBNL3, MCAM, MCC, MCL1, MCM2, MCM3, MCM5, MCM6, MCM7, MCPH1, MDK, MDM2, MDM4, MECOM, MED1, MED25, MEN1, MEOX1, MEST, MET, MFAP4, MFAP5, MGP, MGRN1, MICA, MIEN1, MIER2, MIER3, MIF, MIMS2, MIOS, MKI67, MLH1, MLH3, MLLT10, MLLT11, MMP1, MMP12, MMP13, MMP14, MMP15, MMP2, MMP26, MMP3, MMP7, MMP8, MMP9, MPG, MPI, MPO, MRE11, MRGPRF, MRPL23, MRPL45, MRPS31, MS4A1, MSH2, MSH3, MSH4, MSH6, MSLN, MSMB, MSN, MSR1, MSTN, MSX1, MT-ATP6, MT-ATP8, MT-CO1, MT-CO2, MT-CO3, MT-ND2, MT1E, MTA1, MTAP, MTDH, MTERF1, MTHFD1, MTHFR, MTHFS, MTMR3, MTOR, MTR, MTRF1, MUC1, MUC13, MUC16, MUC2, MUC3A, MUC4, MUC5AC, MVP, MX1, MYC, MYCL, MYCN, MYD88, MYO18B, MYO6, MZF1, NAB1, NACC1, NAMPT, NANOG, NAP1L1, NAP1L5, NAPSA, NASP, NAT2, NBN, NBR1, NCAM1, NCOA1, NCOA3, NCOR1, NDN, NDRG1, NDUFC2, NDUFS3, NEBL, NECTIN4, NEDD9, NEK11, NEK2, NEK3, NEO1, NES, NF1, NFE2L2, NFKB1, NFKB2, NFKBIA, NFKBIB, NGF, NID2, NKX2-1, NLK, NME1, NME5, NMI, NOB1, NOD2, NOS2, NOS3, NOTCH1, NOTCH3, NOTCH4, NPDC1, NPM1, NQO1, NR2F2, NR3C1, NR4A1, NR5A1, NRF1, NRG1, NRIP1, NSD2, NSF, NT5E, NTRK1, NTRK2, NUAK1, NUFIP1, NUPR1, NXPH1, OAS1, OAS3, OCIAD1, OCIAD2, OGFR, OGG1, OGT, OPCML, OR3A1, OR4F17, OSMR, OVCA2, OVGP1, P2RX7, P4HA2, PABPC1, PAEP, PAK1, PAK4, PAK5, PALB2, PAM, PANX1, PARP1, PARP2, PAX2, PAX8, PBX1, PCDHB2, PCDHB5, PCK2, PCNA, PCSK6, PDCD4, PDCD6, PDGFA, PDGFB, PDGFD, PDGFRA, PDGFRB, PDIA3, PDLIM4, PDP1, PDPN, PEA15, PEBP1, PEBP4, PEG3, PELP1, PENK, PES1, PGAP3, PGC, PGR, PGRMC1, PGRMC2, PHB1, PHF12, PHF20, PHKG2, PHLDA3, PIGP, PIK3CA, PIK3CG, PIK3R1, PINX1, PITX2, PKIA, PKM, PKN1, PLA2G4C, PLAAT3, PLAGL1, PLAT, PLAU, PLAUR, PLB1, PLD2, PLEKHM1, PLK1, PLK2, PLOD1, PLOD2, PLPP1, PLPP2, PLSCR1, PLSCR4, PLXNA1, PLXNA3, PLXNB1, PLXND1, PMAIP1, PMP2, PMS1, PMS2, PNOC, PNPLA4, PODXL, POLB, POLE, POLR2K, POLR3A, PON1, POSTN, POU5F1, POU5F1B, PPARA, PPARD, PPARG, PPARGC1A, PPM1D, PPP1CB, PPP1R13L, PPP2R1A, PPP2R5D, PRAME, PRDM2, PRDX1, PRDX3, PRDX6, PRIM2, PRKAA1, PRKAA2, PRKAB1, PRKAB2, PRKACA, PRKAG1, PRKAG2, PRKCA, PRKCI, PRKCZ, PRKDC, PRKG1, PRKN, PRKRA, PRL, PRLR, PRMT5, PROM1, PRP4K, PRR5L, PRSS1, PRSS2, PRSS55, PRSS8, PSAP, PSD3, PSD4, PSMB5, PSMC3IP, PSMC4, PSME1, PSPC1, PTAFR, PTCH1, PTEN, PTGDR, PTGDS, PTGER1, PTGER2, PTGER3, PTGER4, PTGES, PTGES2, PTGIS, PTGS1, PTGS2, PTHLH, PTK2, PTK2B, PTK6, PTP4A1, PTP4A3, PTPA, PTPN1, PTPN12, PTTG1, PXN, PYCARD, PYGO2, QRSL1, RAB25, RAB31, RAB3C, RAB4B, RAB5A, RABL2B, RAC1, RAD50, RAD51, RAD51AP1, RAD51B, RAD51C, RAD51D, RAD52, RAD9A, RAF1, RAN, RAPGEF1, RARB, RARRES2, RASSF1, RASSF2, RB1, RBBP8, RBL1, RBL2, RBM17, RBM3, RBP1, RBP4, RBX1, RCHY1, RDH12, RECQL, REG4, RELA, RERG, RET, RFC3, RGCC, RGS10, RGS17, RGS19, RGS2, RHBDF2, RHEB, RHOA, RHOC, RICTOR, RIPK3, RNASE1, RNASE2, RNASEL, RNASET2, RNF146, RNF43, RNF44, ROCK1, ROR1, RPL23, RPS24, RPS4X, RPS6KA2, RPS6KB1, RPTOR, RRAD, RRAS2, RRM2, RSAD2, RSF1, RTN3, RTN4IP1, RUNX1, RUNX2, RUNX3, RUVBL1, RWDD3, S100A1, S100A16, S100A4, S100A6, S100A7, S100P, SAA1, SALL2, SALL4, SAMD4B, SASH1, SAT1, SAT2, SATB1, SAYSD1, SC5D, SCAF1, SCAF11, SCARA3, SCG5, SCGB1D2, SCGB2A1, SCGB2A2, SDC1, SELENBP1, SEMA3B, SEMA3E, SEMA3F, SERPINA3, SERPINB1, SERPINB11, SERPINB2, SERPINB3, SERPINB5, SERPINB7, SERPINE1, SERPINF1, SERPING1, SET, SETD9, SFN, SFRP1, SFRP2, SFRP4, SFRP5, SH3TC2, SHANK3, SHBG, SHMT1, SHMT2, SIK2, SIK3, SKAP1, SKIDA1, SKIL, SKP2, SLAIN1, SLC10A5, SLC15A2, SLC16A5, SLC1A4, SLC25A30, SLC25A5, SLC28A1, SLC28A3, SLC29A1, SLC29A2, SLC29A4, SLC2A1, SLC2A3, SLC2A4, SLC31A1, SLC31A2, SLC34A2, SLC38A1, SLC38A2, SLC44A4, SLC47A2, SLC5A5, SLC6A3, SLC7A11, SLC7A5, SLCO1B1, SLCO1B3, SLFN11, SLIT2, SLPI, SMAD3, SMAD4, SMAD6, SMG5, SNAI1, SNAI2, SNCG, SNX16, SOCS1, SOCS2, SOCS7, SOD1, SOD2, SOD3, SOHLH2, SORD, SORT1, SOX17, SOX2, SOX4, SOX7, SOX9, SP1, SPAG5, SPAG6, SPARC, SPARCL1, SPATA18, SPDEF, SPEN, SPHK1, SPINK1, SPINT2, SPON1, SPP1, SPRY1, SPRY2, SRA1, SRC, SRD5A1, SRD5A2, SREBF1, SRSF3, SST, ST14, ST3GAL5, STAG3, STAT1, STAT3, STAT4, STAT5A, STAT5B, STC1, STEAP1, STEAP2, STING1, STIP1, STK11, STK16, STK4, STMN1, STRN4, SULF1, SULT1A1, SULT1C4, SUPT5H, SYNE1, SYNRG, TACC3, TACSTD2, TADA2A, TAF4B, TAL2, TARS1, TBC1D3, TBC1D3F, TBP, TBX2, TBX3, TBXA2R, TBXAS1, TCEAL1, TCEAL7, TCF15, TCF7L2, TCIM, TCP11, TECTA, TERF2IP, TERT, TES, TFAM, TFAP2A, TFDP1, TFDP2, TFF1, TFPI2, TGFA, TGFB1, TGFB2, TGFB3, TGFBI, TGFBR1, TGFBR3, TGIF2, TGM2, THAP12, THBD, THBS1, THBS3, THBS4, THEMIS2, THNSL2, THPO, THRAP3, THRB, THY1, TIAM1, TIMP1, TIMP2, TIMP3, TIPARP, TK1, TLE3, TLE5, TLR4, TLR9, TMEM101, TMEM140, TMEM71, TMEM97, TMSB10, TMSB4X, TMX4, TNC, TNF, TNFAIP2, TNFAIP3, TNFAIP6, TNFAIP8, TNFRSF10A, TNFRSF10B, TNFRSF12A, TNFRSF1B, TNFSF10, TNFSF11, TNFSF12, TNFSF9, TNS4, TOP1, TOP2A, TOPBP1, TOX3, TP53, TP53BP1, TP53I3, TP63, TP73, TPD52, TPM1, TPM2, TPM3, TPM4, TPT1, TPX2, TRA2B, TRAP1, TRAPPC3, TRDMT1, TRIM13, TRIM2, TRIM21, TRIM22, TRIM27, TRIM28, TRIM4, TRIM59, TRO, TRPC3, TSC22D1, TSC22D3, TSG101, TSHR, TSPAN1, TSPYL5, TTC31, TTPAL, TTR, TUBB3, TUSC3, TWIST1, TWIST2, TXN, TYK2, TYMP, TYMS, TYROBP, UBB, UBD, UBE2M, UBE4A, UBQLN1, UBR5, UCHL1, UCHL5, UGT1A1, UGT1A6, UIMC1, ULBP2, UNC45A, UNC93A, UQCR10, UQCRC1, UQCRH, URI1, USH1C, USP14, USP2, USP35, USP36, UTP14C, UTP6, UTRN, VAMP5, VASH2, VAV1, VCAM1, VCAN, VCP, VDR, VEGFA, VEGFB, VEGFC, VGF, VGLL3, VNN2, VPS37A, VSIG2, VTCN1, VTN, VWA5A, VWA8, WARS1, WASF1, WDFY2, WDR1, WDR77, WEE1, WFDC2, WIF1, WIPF2, WNT1, WNT10B, WNT11, WNT2, WNT2B, WNT4, WNT5A, WNT7A, WRAP53, WT1, WWOX, XAF1, XCR1, XDH, XIAP, XPA, XPC, XPO1, XPR1, XRCC1, XRCC2, XRCC3, XRCC4, XRCC5, XRCC6, YAP1, YBX1, YTHDC2, ZBTB10, ZBTB40, ZC3H4, ZEB1, ZEB2, ZFAND1, ZFP36, ZFR, ZHX3, ZIC1, ZMAT5, ZMIZ1, ZMYND10, ZMYND12, ZMYND8, ZNF184, ZNF217, ZNF300, ZNF331, ZNF350, ZNF354A, ZNF365, ZNF385B, ZNF502, ZNF574, ZNF597, ZNF611, ZNF655, ZNF671, ZNF717, ZNF76
Column: peerj-07-6872-s003.xlsx-Sheet1-Ovarian_cancer

Paper: PMC6556371 (part 1 of 2)
